Gene lists read by software from the paper's tables and supplementary files (Rummagene). Names were converted to human gene symbols, whatever the organism studied; row order is not kept.

Genes (2196): AAK1 ABCA2 ABCD2 ABHD13 ABHD17A ABHD3 ABI1 ABI3 ABTB3 ACAP1 ACAP2 ACOX2 ACTB ACTG1 ACTR1B ACTR2 ACTR3 ACVR1 ADA ADA2 ADAM10 ADAM17 ADAM19 ADAM8 ADAMTSL5 ADAR ADAT2 ADCK2 ADCY7 ADD3 ADGRB1 ADGRE5 ADGRG5 ADPGK ADSS2 AGA AGK AGL AGO2 AGPS AGTPBP1 AHSA1 AIF1 AK1 AKNA ALDOA ALG13 ALKBH6 ALKBH7 AMBRA1 ANAPC16 ANK3 ANKFY1 ANKH ANKLE1 ANKMY1 ANKRD11 ANKRD12 ANKRD13C ANKRD13D ANKRD17 ANKRD36 ANKRD39 ANKRD44 ANKRD49 ANLN ANO9 ANXA2R ANXA6 AOAH AOC2 AP3M1 AP5M1 APBA2 APBB1IP APLP1 APMAP APOBEC2 APOBEC3C APOBEC3F APOBEC3G APOBEC3H APOL6 APOLD1 APOM APOO APRT ARAP2 ARB2A ARF3 ARF6 ARHGAP11A ARHGAP15 ARHGAP25 ARHGAP26 ARHGAP30 ARHGAP35 ARHGAP4 ARHGAP45 ARHGAP9 ARHGDIB ARHGEF1 ARHGEF3 ARHGEF6 ARHGEF7 ARID1A ARID1B ARID2 ARID3B ARID5B ARIH2 ARL15 ARL2 ARL4C ARL5A ARL6IP1 ARL6IP5 ARL6IP6 ARMC12 ARPC1A ARPC1B ARPC2 ARPC4 ARRB2 ARRDC1 ASB1 ASB15 ASCL2 ASF1A ASIC1 ASPM ASXL2 ATAD2 ATAD2B ATF2 ATF7IP ATF7IP2 ATG5 ATM ATOSA ATP10A ATP11B ATP2B4 ATP5F1E ATP5MC1 ATP5MC2 ATP5MC3 ATP5MF ATP5MG ATP5MJ ATP5MK ATP5PD ATP5PF ATP5PO ATP6V1F ATP6V1G1 ATP8A1 ATXN1 ATXN2L ATXN7L3B AURKA AXIN1 B2M B3GAT1 B3GNT8 B3GNT9 BABAM1 BABAM2 BACC1 BANF1 BANP BATF BAZ1A BBLN BBX BCL11B BCL2 BCLAF1 BECN1 BFSP1 BFSP2 BICDL1 BIN1 BIN2 BIRC2 BIRC6 BKGD BLM BLOC1S1 BLOC1S6 BLTP1 BMAL1 BMP8A BMP8B BOLA2-SMG1P6 BOLL BOP1 BORA BORCS5 BORCS7 BPTF BRD1 BRD7 BRIP1 BROX BRSK2 BTBD1 BTBD18 BTG1 BTN3A2 BUB1 BUB3 C11orf42 C12orf57 C12orf75 C13orf46 C16orf54 C17orf67 C19orf12 C1QBP C1orf174 C1orf56 C21orf58 C2CD5 CA7 CAB39 CACYBP CALM1 CALM2 CAMK4 CAMKMT CAMTA2 CAPN15 CAPZA1 CAPZB CARD11 CARD16 CARD8 CARMIL2 CARMIL3 CASK CASP1 CASP2 CASP8 CAST CASTOR1 CATSPERB CBLB CBX3 CBX8 CCDC107 CCDC117 CCDC194 CCDC51 CCDC7 CCDC74A CCDC88B CCDC88C CCDC91 CCL3 CCL4 CCL5 CCM2 CCND2 CCND3 CCNI2 CCNT2 CCR2 CCR5 CCSER2 CCT4 CCT5 CD160 CD164 CD180 CD2 CD200R1 CD226 CD244 CD247 CD28 CD2BP2 CD300A CD300LB CD37 CD38 CD3D CD3E CD3G CD40LG CD44 CD47 CD48 CD5 CD52 CD53 CD58 CD6 CD69 CD7 CD84 CD8A CD96 CD99 CDC14A CDC42 CDC42SE1 CDC42SE2 CDC7 CDCA2 CDCA3 CDK13 CDK17 CDK5RAP1 CDKN1B CDKN2A CDR2 CDS2 CEACAM21 CELF2 CEMIP2 CENPF CENPK CENPU CENPW CENPX CEP192 CEP250 CEP78 CEP85L CFAP298 CFL1 CGAS CGGBP1 CHCHD2 CHCHD5 CHIC1 CHMP1B CHMP4A CHORDC1 CHST11 CHST12 CHST14 CHST7 CISH CKAP2L CKLF CKS1B CLASP1 CLDN15 CLDND1 CLDND2 CLEC18B CLEC2B CLEC2D CLEC9A CLIC3 CLINT1 CLK1 CLK4 CMC1 CMC2 CMIP CMTM3 CNIH2 CNN2 CNOT2 CNOT6L CNPY2 CNST CNTRL COA8 COLGALT2 COMMD6 COMMD7 COP1 COPA COPB1 COPS6 COPS9 CORO1A CORO7 COTL1 COX14 COX16 COX17 COX4I1 COX5B COX6A1 COX6B1 COX6C COX7A2 COX7B COX7C COX8A COXFA4 COXFA4L2 CPNE3 CPSF6 CPSF7 CPT1A CPXM1 CRACR2A CREB1 CREBZF CRELD2 CRLF3 CRTAM CRTC3 CRYBB3 CRYBG1 CRYZL1 CSGALNACT2 CSNK1D CSNK1G2 CSNK2B CST7 CSTB CSTF1 CSTF2T CSTF3 CTAGE6 CTCF CTDNEP1 CTLA4 CTSC CTSD CTSW CUL1 CUL3 CWC22 CX3CR1 CXCR1 CXCR3 CXCR4 CXCR6 CYB5B CYBA CYBC1 CYFIP2 CYLD CYRIB CYTH1 CYTH4 CYTIP D2HGDH DAZAP1 DBF4B DBI DBNDD1 DCAF15 DCAF17 DCLRE1B DCP2 DDB2 DDHD1 DDX17 DDX39A DDX39B DDX5 DDX6 DDX60 DDX60L DECR1 DEF6 DEFB131B DEK DENND1A DENND1B DENND1C DENND2D DENND4A DENND4B DENND6A DENR DGKA DGKD DGKZ DGLUCY DHRS4L2 DHX15 DHX36 DHX9 DIAPH1 DIDO1 DIP2A DIPK1A DLG1 DLST DMTF1 DNAJA2 DNAJB14 DNAJB4 DNAJB6 DNASE1 DNM2 DOCK10 DOCK11 DOCK2 DOCK8 DOK2 DPF3 DPH3 DPM3 DPP4 DPP8 DR1 DRAP1 DRAXIN DRD4 DRP2 DTHD1 DTL DTNBP1 DTYMK DUSP11 DUSP16 DUSP2 DYM DYNLT1 DYRK1A DYRK2 E2F3 ECH1 EDEM1 EEF1A1 EEF1B2 EEF2 EEIG1 EFHD2 EHMT1 EID1 EIF1 EIF2B5 EIF3E EIF3K EIF3M EIF4A2 EIF4B EIF4E3 EIF4G3 EIF5AL1 ELF1 ELK4 ELMO1 ELOB ELOVL5 EMB EMC2 EMC6 EML4 ENOPH1 EOLA1 EOMES EPB41 EPC1 EPG5 EPOP EPS15 EPSTI1 ERAP1 ERAP2 ERBIN ERCC5 ERH ERMP1 ERN1 ERO1A ERP44 ERV3-1 ERVMER34-1 ESCO1 ESYT2 ETNK1 ETS1 EVI2B EVL EWSR1 EXO5 EXOC2 EXOSC4 EXOSC7 EZH2 F2R F8A1 FAAP20 FAF1 FAM107B FAM111B FAM117A FAM120A FAM13B FAM161B FAM169A FAM76B FAM78A FAM91A1 FANCI FAR1 FASLG FAU FBXL17 FBXO10 FBXO3 FBXO46 FBXO7 FBXW4 FBXW5 FBXW7 FCER2 FCGR3A FCGR3B FCHSD1 FCMR FCRL6 FDFT1 FDX1 FGD3 FGFBP2 FGFR1OP2 FKBP11 FKBP1A FLI1 FLT3LG FMC1 FMNL1 FMR1 FNBP1 FNDC5 FNDC7 FNIP1 FNTB FOXD1 FOXJ3 FOXN3 FOXO1 FPR2 FRAT1 FRYL FSCN3 FSD1 FUBP1 FUOM FURIN FUT7 FUT8 FXN FXR1 FXYD5 FYB1 FYN FYRD1 GAB3 GALM GALNT10 GAPDH GAR1 GAREM2 GATA3 GATAD2B GBP2 GBP3 GBP5 GFI1 GGA2 GIMAP1 GIMAP2 GIMAP4 GIMAP5 GIMAP7 GIMAP8 GIT2 GJC2 GK5 GLB1 GLCCI1 GLG1 GLI1 GLIPR1 GLMN GLS GLUD2 GMCL1 GMDS GMFG GMIP GNA15 GNAO1 GNAS GNB1 GNB5 GNG10 GNG2 GNGT2 GNLY GNPTAB GOLGA8A GOLGA8B GOLGA8S GOLPH3 GOSR2 GPATCH11 GPATCH2L GPBP1 GPBP1L1 GPCPD1 GPD1 GPHRB GPR108 GPR155 GPR171 GPR174 GPR18 GPR22 GPR35 GPR55 GPR63 GPR65 GPRIN3 GPSM3 GRAMD1B GRAP2 GRK2 GSAP GSDMB GSK3B GSPT1 GSTK1 GSTP1 GTF2A1 GTF3A GTF3C3 GTSE1 GUSB GZMA GZMB GZMH GZMK H1-10 H1-3 H1-5 H2AC13 H2AC14 H2AC25 H2AC6 H2AX H2BC14 H3C10 H3C2 H4C11 H4C2 H4C3 HACD4 HASPIN HAUS1 HAUS3 HAUS4 HAUS8 HAVCR2 HBS1L HCLS1 HCN2 HCST HDAC4 HDDC2 HDIP1 HDLBP HECA HELB HELLS HELZ HENMT1 HERC1 HERC4 HERPUD2 HES7 HEXA HIGD1A HIGD2A HIPK1 HIVEP2 HJURP HLA-A HLA-B HLA-C HLA-F HMGA1 HMGB2 HMGN1 HMOX2 HNRNPA1 HNRNPA2B1 HNRNPA3 HNRNPC HNRNPDL HNRNPH1 HNRNPLL HNRNPM HNRNPUL1 HOMER3 HOXB2 HP1BP3 HPCAL4 HPRT1 HRH4 HS3ST3B1 HSD17B8 HSH2D HSPA8 HSPE1 HTT HUWE1 HYAL3 HYPK ICAM2 ICAM3 ICOS ID2 IDH2 IDS IER3IP1 IFI16 IFI44 IFI44L IFITM1 IFITM2 IFNG IFT25 IFT70A IGSF5 IGSF8 IKBKB IKBKE IKBKG IKZF1 IKZF3 IL10RA IL12RB1 IL12RB2 IL16 IL17RA IL19 IL21R IL27RA IL2RB IL2RG IL32 IL33R IL5 IL7R ILKAP IMMT INCENP INKA2 INPP4A INPP4B INPP5D INSRR INSYN2B INTS5 INTS6 INTS6L INTS7 IPCEF1 IPO8 IQGAP1 IQGAP2 IQSEC1 IRAG2 IRAK4 IRF7 IRGQ ISG20 ISY1 ITFG1 ITGA4 ITGAD ITGAL ITGB1 ITGB1BP1 ITGB1BP2 ITGB2 ITGB7 ITIH6 ITK ITM2A ITPK1 ITPKB ITPR2 ITPRIPL1 ITSN2 IVNS1ABP JAGN1 JAK1 JAK3 JAKMIP1 JAKMIP2 JAML JARID2 JAZF1 JOSD1 KANSL1 KAT2B KAT6A KAT8 KBTBD7 KCMF1 KCNA3 KCNAB2 KCNG2 KCNJ10 KCNN4 KCNQ5 KCTD18 KCTD9 KDELR2 KDM2B KDM4C KDM5A KDM6A KEAP1 KEL KIAA0319L KIF11 KIF13B KIF14 KIF18A KIF20B KIF21B KIF22 KIF2A KIF5B KIFC1 KIR3DL1 KLF12 KLF13 KLF3 KLHDC4 KLHL36 KLHL9 KLK14 KLRB1 KLRC1 KLRC2 KLRC4-KLRK1 KLRD1 KLRF1 KLRG1 KMT2A KMT2C KMT2E KNL1 KPNB1 KRABD5 KRAS KRIT1 KRT5 KRTCAP2 L3MBTL3 LAG3 LAMTOR4 LAMTOR5 LAPTM5 LASP1 LAT LAX1 LBR LBX2 LCK LCP1 LCP2 LDHB LDLRAD4 LEMD3 LEPROT LEPROTL1 LGALS7 LGALS9B LGALS9C LIM2 LIMD2 LIPC LITAF LMF2 LMNB1 LNPEP LNPK LPCAT4 LPIN1 LPIN2 LPXN LRBA LRCH3 LRRC37A3 LRRC37B LRRC8C LSM4 LSP1 LTA LTB LTV1 LYAR LYG1 LYST LYZL6 MAD2L1 MAF MAF1 MAGEH1 MAK16 MALT1 MAN1A2 MAN1B1 MAN2A1 MAP2K1 MAP2K2 MAP2K6 MAP3K1 MAP3K2 MAP4K1 MAPK1 MAPKAP1 MAPKAPK2 MAPKAPK3 MAPRE2 MARK2 MARK3 MAST3 MATK MBD5 MBLAC1 MBNL1 MBNL3 MBOAT1 MBP MCM8 MCMBP MCOLN2 MCTP2 MCUB MDFIC MDGA1 ME2 MECP2 MED15 MED21 MED27 MEF2D MEN1 METRNL METTL14 METTL4 MEX3C MFHAS1 MFN1 MGAT4A MGAT5 MGMT MICB MICOS10 MICU2 MIER1 MIF MIS18BP1 MITD1 MKNK1 MLC1 MLLT3 MLLT6 MMP9 MMS22L MNAT1 MORF4L1 MPG MPHOSPH9 MPZ MPZL3 MRFAP1 MRFAP1L1 MRPL1 MRPL17 MRPL50 MRPL51 MRPL58 MRPS14 MRPS21 MRPS28 MRPS6 MS4A13 MSC MSH3 MSI2 MSL1 MSL2 MSN MT1A MT1F MTA2 MTDH MTF2 MTG1 MTIF3 MTMR1 MTX3 MVP MX1 MYBL1 MYCBP MYCBP2 MYL12A MYL12B MYL6 MYO1F MYO1G MYO5A MYO9B MYORG MYSM1 MZT2B N4BP1 N4BP2 N4BP2L2 NAA16 NAA50 NAAA NACA NACA2 NAIF1 NAP1L3 NAP1L4 NBAS NBEAL2 NCALD NCAM1 NCAPG NCK2 NCKAP1L NCOA1 NCOA2 NCOA3 NCOR2 NCR1 NDC80 NDUFA1 NDUFA11 NDUFA13 NDUFA2 NDUFA3 NDUFA6 NDUFA7 NDUFAB1 NDUFAF4 NDUFAF8 NDUFB1 NDUFB11 NDUFB2 NDUFB8 NDUFC2 NDUFS5 NDUFV2 NEDD8 NEFM NEIL3 NEK2 NEK7 NELL2 NETO2 NFATC2 NFATC2IP NFATC3 NFYC NGRN NHERF1 NHLH1 NHP2 NIBAN1 NIFK NIN NIPAL3 NIPAL4 NIPBL NKG7 NLK NLRC3 NLRC5 NLRP1 NME1 NME2 NME3 NMT2 NMU NNT NOL4L NOP10 NOP2 NOP58 NOTCH1 NPAT NPC1 NPIPA7 NPIPB4 NR2C2 NR3C1 NRDC NSD1 NSD3 NSF NSMAF NSMCE3 NT5C NT5C3A NT5DC4 NUDCD2 NUDT17 NUDT2 NUFIP2 NUP210 NXT2 OAS2 OASL OAZ1 OCIAD2 ODAPH OGA OGDH OGT OMA1 OOEP OPTN OR2L5 OR4D1 OR52N4 OR8A1 ORMDL3 OSBPL3 OSBPL7 OSBPL8 OST4 OSTF1 OTUB1 OTULIN OXCT1 OXNAD1 P2RY10 P2RY8 PABPC1 PACS1 PAG1 PAK2 PAK6 PAN3 PANK2 PANX1 PAOX PAQR4 PARP1 PARP11 PARP12 PARP15 PARP4 PARP8 PARP9 PARS2 PARVG PATL2 PAXX PBX4 PCBP1 PCBP2 PCED1B PCF11 PCID2 PCLAF PCNX1 PCNX2 PCSK7 PDC PDCD1 PDCD10 PDCD2L PDCD4 PDE3B PDE4B PDE7A PDGFD PDIA3 PDS5A PET100 PET117 PEX12 PEX26 PFDN4 PFDN5 PFKP PFN1 PGK1 PGLS PHACTR2 PHC3 PHF10 PHF11 PHF21A PHF6 PHTF2 PHYKPL PICALM PIF1 PIGB PIGBOS1 PIGF PIGV PIK3CD PIK3CG PIK3IP1 PIK3R1 PIK3R5 PILRB PIM1 PIP4K2A PIP4K2C PITPNC1 PJA2 PKNOX1 PLAAT3 PLAAT4 PLAC8 PLCH2 PLCL2 PLCXD2 PLEK PLEKHA2 PLGLB1 PLP2 PLXDC1 PM20D1 PMF1-BGLAP PMFBP1 PMS1 PNKP PNMA8A PNRC1 POC1B POC5 POLM POLR1H POLR2B POM121 POP4 PPARD PPDPF PPIA PPIB PPIL2 PPM1B PPM1K PPM1L PPP1CA PPP1CC PPP1R12A PPP1R16B PPP1R18 PPP1R2 PPP1R21 PPP1R2B PPP1R35 PPP2CA PPP2R2B PPP2R5A PPP2R5C PPP2R5E PPP3CA PPP3CB PPP3CC PPP3R1 PPP4R3A PPP4R3B PPP6R1 PPP6R3 PRDM1 PRDM10 PRDX1 PRDX2 PRDX3 PRDX5 PRELID1 PREX1 PRF1 PRIM2 PRKACB PRKCA PRKCB PRKCH PRKCQ PRKDC PRKX PRMT2 PROB1 PRPF8 PRPS1 PRR11 PRR14 PRR5 PRR5L PRRT4 PSD4 PSIP1 PSMA2 PSMA3 PSMA5 PSMA6 PSMB8 PSMB9 PSMD9 PSME1 PSPC1 PSTPIP1 PTBP1 PTBP3 PTCH2 PTGDR PTGDS PTGER2 PTGER4 PTGES3 PTK2B PTMA PTP4A2 PTPMT1 PTPN2 PTPN22 PTPN4 PTPN7 PTPRA PTPRC PTPRJ PTTG1 PUM1 PUM2 PXMP2 PYCARD PYHIN1 QRSL1 QTMAN R3HDM1 R3HDM2 RAB14 RAB15 RAB18 RAB27A RAB29 RAB3GAP2 RAB5C RAB5IF RAB8B RAB9B RABGAP1L RAC2 RACGAP1 RACK1 RAD21 RAD23B RALBP1 RAN RANBP9 RAP1A RAP1B RAP1GAP2 RAP1GDS1 RAPGEF1 RAPGEF6 RAPSN RASA1 RASA2 RASA3 RASAL3 RASGRP1 RASGRP2 RASSF1 RASSF3 RASSF5 RBBP4 RBFA RBL1 RBL2 RBM12 RBM14 RBM26 RBM33 RBM38 RBM39 RBM7 RBMS1 RBPJ RC3H1 RC3H2 RCCD1 RCSD1 RECQL RELCH REPS1 RESF1 RETREG1 RETREG3 REXO1 RFC4 RFTN1 RFX7 RGPD5 RGS1 RGS14 RGS9 RHOF RHOH RICTOR RIN3 RINL RIOX1 RIPOR2 RLN1 RMDN1 RMND5A RNASEK RNF115 RNF125 RNF126 RNF149 RNF157 RNF166 RNF169 RNF181 RNF19A RNF213 RNF216 RNF31 RNF4 RNF44 RNGTT RNPEPL1 RNPS1 ROMO1 RORA RPL10 RPL10A RPL11 RPL12 RPL13 RPL13A RPL14 RPL15 RPL17 RPL18 RPL18A RPL19 RPL21 RPL22 RPL23 RPL23A RPL24 RPL26 RPL27 RPL27A RPL28 RPL29 RPL3 RPL30 RPL31 RPL32 RPL34 RPL35 RPL35A RPL36 RPL36A RPL36AL RPL37 RPL37A RPL38 RPL39 RPL4 RPL41 RPL5 RPL6 RPL7 RPL7A RPL8 RPL9 RPLP0 RPLP1 RPLP2 RPS10 RPS11 RPS12 RPS13 RPS14 RPS15 RPS15A RPS16 RPS18 RPS19 RPS19BP1 RPS2 RPS20 RPS21 RPS23 RPS24 RPS25 RPS26 RPS27 RPS27A RPS28 RPS29 RPS3 RPS3A RPS4X RPS4Y1 RPS5 RPS6 RPS6KA1 RPS6KA3 RPS7 RPS8 RPS9 RPSA RPTOR RRP36 RSBN1L RSPH10B2 RSRC1 RSRP1 RSU1 RTL8A RTN4R RTP4 RUMY3 RUMY4 RUNX1 RUNX2 RUNX3 S100A10 S100A11 S100A2 S100A4 S100PBP S1PR4 S1PR5 SAAL1 SACM1L SAMD3 SAMD9 SAMD9L SAMHD1 SAMM50 SAMSN1 SAMTOR SAP18 SAP30 SAP30L SARAF SASH3 SATB1 SBF1 SBK1 SCAF11 SCAF8 SCLT1 SCML4 SCRG1 SDHAF1 SDHD SEC11A SEL1L3 SELENOF SELENOH SELENOI SELENOW SELL SELPLG SEMA4D SENP7 SEPSECS SEPTIN1 SEPTIN6 SEPTIN7 SEPTIN9 SERBP1 SERF2 SERINC5 SERP1 SERPINB9 SET SETX SF3B3 SFI1 SFMBT2 SFXN1 SH2D1A SH2D1B SH2D2A SH2D3C SH3BGRL3 SH3KBP1 SHBG SHISA5 SIDT1 SIGIRR SIK3 SIKE1 SIPA1L1 SIRAL2 SIRPG SIRT3 SIRT6 SIRT7 SIT1 SKAP1 SKI SLA SLA2 SLAMF1 SLAMF6 SLAMF7 SLBP SLC14A1 SLC16A13 SLC16A6 SLC16A7 SLC25A17 SLC25A22 SLC25A30 SLC25A5 SLC28A2 SLC2A11 SLC30A7 SLC33A2 SLC35A3 SLC35B2 SLC35E2B SLC38A1 SLC38A10 SLC39A10 SLC4A7 SLC5A2 SLC5A3 SLC67A1 SLC7A5 SLC9A9 SLF1 SLF2 SLFN11 SLFN12L SLFN13 SLFN5 SLIRP SMAD2 SMAP2 SMARCA2 SMARCE1 SMC2 SMC3 SMC4 SMC6 SMCHD1 SMG1 SMIM19 SMIM26 SMIM7 SMN2 SNAPC3 SNPH SNRNP200 SNRPB2 SNRPD2 SNRPD3 SNTB1 SNTB2 SNX10 SNX5 SOAT1 SOD1 SORL1 SOS1 SP100 SP110 SP140 SP140L SP3 SP4 SPAST SPATA13 SPATA32 SPCS1 SPCS3 SPG7 SPIB SPIN2B SPN SPOCK2 SPON2 SPOPL SPPL3 SPSB3 SPTSSA SRGN SRM SRP14 SRPK1 SRPK2 SRSF2 SRSF5 SRSF7 SSBP3 SSBP4 SSH2 SSR2 SSR4 ST3GAL1 ST6GAL1 ST8SIA4 STAMBPL1 STARD10 STAT4 STAT5B STAU2 STIM1 STIM2 STIP1 STK10 STK11IP STK17A STK17B STK26 STK38 STK39 STK4 STRN STT3B STX8 STYX SUB1 SUCLG2 SUCO SULT1A3 SUN2 SUPT4H1 SURF1 SUZ12 SYAP1 SYCP1 SYF2 SYNE2 SYNJ2BP SYNRG SYTL1 SYTL2 SYTL3 TAB2 TACC3 TADA2B TADA3 TAF10 TAF15 TAF1B TAF7 TAF9 TAGAP TANGO6 TANK TAOK3 TAP1 TAP2 TAPBP TAPBPL TASOR TASOR2 TATDN2 TAX1BP3 TBC1D1 TBC1D10C TBC1D22A TBC1D2B TBC1D31 TBC1D5 TBCA TBCB TBCC TBCK TBL1X TBL1XR1 TBX20 TBX21 TC2N TCAF2 TCHP TCP1 TDP1 TEDC2 TENT2 TENT4A TENT5C TES TESPA1 TFB1M TFIP11 TFRC TG TGFB1 TGFBR1 TGFBR2 TGOLN2 THAP11 THAP2 THEMIS THYN1 TIA1 TICRR TIGIT TIMELESS TIMM10B TIMM13 TIMM8B TLCD1 TLE4 TLK1 TLR10 TM2D1 TM9SF2 TMA7 TMBIM4 TMC6 TMC8 TMED5 TMED7 TMEM106B TMEM129 TMEM131L TMEM141 TMEM14B TMEM156 TMEM161B TMEM170A TMEM181 TMEM191C TMEM205 TMEM256 TMEM258 TMEM259 TMEM43 TMEM65 TMEM71 TMLHE TMPO TMPRSS3 TMSB10 TMSB4X TMTC4 TMUB1 TMX1 TMX4 TNFAIP3 TNFAIP8 TNFRSF18 TNFRSF25 TNFRSF4 TNFSF12 TNIK TNIP3 TNK2 TNPO3 TNRC6B TNRC6C TOGARAM2 TOMM5 TOMM7 TOP2B TOPAZ1 TOX TP53I13 TPM3 TPP2 TPT1 TPX2 TRA2B TRABD TRAF1 TRAF3 TRAF3IP3 TRAF5 TRAIP TRANK1 TRAPPC1 TRAPPC10 TRAPPC2 TRAPPC9 TRAT1 TRERF1 TRIM13 TRIM14 TRIM17 TRIM22 TRIM33 TRIM38 TRIM5 TRIM73 TRIP12 TRIR TRMT112 TRPM2 TRPS1 TRPV2 TSC22D3 TSC22D4 TSEN15 TSEN54 TSHZ1 TSPAN14 TSPAN32 TSPAN5 TSPOAP1 TSSK6 TSTD1 TTC13 TTC14 TTC17 TTC19 TTC22 TTC24 TTC38 TTC39B TTC39C TUBA3D TUT4 TUT7 TXK TXNDC17 TYROBP U2AF2 UBA2 UBA52 UBA6 UBA7 UBAC2 UBALD2 UBASH3A UBASH3B UBE2C UBE2D3 UBE2F UBE2G1 UBE2I UBE2K UBE2N UBE2V1 UBE3C UBE4B UBFD1 UBL3 UBL5 UBQLN1 UBR2 UBR5 UBXN1 UCHL5 UCKL1 UFM1 UGGT1 UGP2 UHMK1 UHRF2 UMAD1 UNC119 UNC13D UPP1 UQCC4 UQCR10 UQCR11 UQCRB UQCRH UQCRQ URI1 USP15 USP16 USP24 USP25 USP28 USP3 USP34 USP48 USP9Y UTRN UTY UXS1 VAMP1 VAMP2 VAPB VAV1 VAV3 VCPIP1 VHL VILL VKORC1 VOPP1 VPS13B VPS26A VPS26B VPS29 VPS51 VPS8 VRK1 VSIG1 VSIG10L WAC WASHC3 WDR26 WDR37 WDR7 WDR83OS WIPF1 WNK1 WWP1 XAF1 XKR6 XKR8 XPO6 XRCC3 XRN1 XRN2 XYLT1 YAF2 YEATS2 YEATS4 YPEL3 YTHDC2 YWHAB YWHAZ ZAP70 ZBP1 ZBTB1 ZBTB22 ZBTB25 ZBTB37 ZBTB44 ZC3H12D ZC3HAV1 ZCCHC2 ZDHHC13 ZDHHC17 ZDHHC20 ZDHHC24 ZEB2 ZFC3H1 ZFP36L2 ZFP69 ZFP90 ZFP91 ZFPM1 ZFYVE28 ZHX2 ZIK1 ZMYM2 ZNF101 ZNF107 ZNF114 ZNF148 ZNF195 ZNF207 ZNF22 ZNF276 ZNF292 ZNF296 ZNF367 ZNF394 ZNF407 ZNF416 ZNF506 ZNF511 ZNF548 ZNF567 ZNF580 ZNF599 ZNF609 ZNF615 ZNF644 ZNF655 ZNF687 ZNF706 ZNF718 ZNF773 ZNF80 ZNF800 ZNF831 ZNF843 ZNF92 ZNHIT2 ZNRD2 ZNRF2 ZSWIM9 ZZEF1
Column: media-19.xlsx-down_6-feature

Genes (972): ABCA1 ABCA13 ABCC3 ABCC5 ABHD5 ABR ACADVL ACER3 ACOT9 ACP3 ACSL1 ACSS2 ACTN1 ADAM15 ADAM28 ADAM9 ADAMTS2 ADAMTSL4 ADAP2 ADCY3 ADGRE2 ADGRG3 ADPGK AFF2 AGAP3 AGTPBP1 AKR1A1 ALAS1 ALCAM ALDH1A2 ALDH2 ALOX5 ALPK1 AMPD3 ANKLE2 ANKRD13A ANKRD22 ANKS1A ANO10 ANPEP ANXA4 AP1S2 AP2A2 APLP2 APOBEC3A APP AQP9 ARAP1 ARG1 ARHGAP17 ARHGAP18 ARHGAP21 ARHGAP22 ARHGAP24 ARHGAP31 ARHGEF10L ARHGEF11 ARHGEF40 ARID3A ARL8B ARRB1 ARRB2 ARSB ASAH1 ASAP1 ASPH ASPM ATF3 ATG16L2 ATG7 ATOSB ATP11A ATP13A2 ATP13A3 ATP1B3 ATP6V0A1 ATP6V0B ATP6V0D1 ATP6V1B2 ATP6V1C1 ATP8B4 AUP1 AZU1 B3GNT5 B4GALT5 BACH1 BAG4 BANK1 BASP1 BAZ2B BCAT1 BCL11A BCL2A1 BCL2L1 BCL6 BHLHE40 BID BLNK BLTP2 BLVRB BMP2K BMPR2 BNIP3L BOD1L1 BST1 BTK C1QA C1QB C1orf162 C3AR1 C5AR1 C9orf72 CABLES1 CAMKK2 CARD9 CARMIL1 CBFA2T3 CCDC14 CCDC200 CCDC88A CCDC88B CCDC93 CCSER1 CD163 CD163L1 CD300E CD300LF CD33 CD36 CD40 CD63 CD74 CD80 CD83 CD86 CDC42BPA CDC42BPB CDCA2 CDCP1 CDH23 CDK14 CDKN1A CEBPB CENPI CENPP CEP170 CEP295 CERS6 CHD9 CHKA CHST15 CIITA CIMAP1B CIT CLASRP CLCN5 CLCN7 CLEC12A CLEC4C CLEC5A CLEC7A CLIC2 CLIC4 CLIP2 CLMN CLTCL1 CMKLR1 CMTM6 CNTLN COLEC12 COLGALT1 CORO1C CPEB3 CPEB4 CPED1 CPM CPNE8 CPPED1 CPVL CR1 CREB5 CRK CRYBG3 CSF1R CSF2RA CSF3R CTBP2 CTIF CTNNA1 CTNND1 CTNS CTSA CTSB CTSH CTSL CTSS CTSZ CTTNBP2NL CUEDC1 CUX1 CYFIP1 CYP27A1 CYRIA CYTH4 DAGLB DAPK1 DAPK3 DENND1A DENND3 DENND4B DENND5A DENND5B DHFR DHRS9 DHRSX DHX34 DIP2B DLG4 DMXL2 DNAAF9 DNAJC11 DNAJC5 DNAJC7 DOCK1 DOCK4 DOCK5 DOCK7 DOK3 DOP1B DPYD DRAM1 DST DUSP1 DYSF EAF2 EBF1 EEPD1 EHBP1L1 EIF2AK4 EIF4G3 ELANE ELL ELL2 EMILIN2 ENG ENTPD1 EPB41L2 EPB41L3 EPHB1 EPS8 ETS2 ETV6 EVI5 EXOC6 F13A1 FAM20A FAM20C FBN2 FBP1 FBXL5 FCAR FCGR2A FCGR3A FCGR3B FCGRT FCHO2 FCHSD2 FCN1 FCRL5 FES FGD2 FGD4 FGD6 FGF13 FGL2 FGR FHIT FKBP15 FLNA FLOT1 FLT3 FLVCR2 FMN1 FMNL2 FNDC3B FNIP2 FOS FOSL2 FPR3 FRMD3 FRMD4A FRMD4B FTCDNL1 FTH1 FTL FUCA2 GAA GAB1 GAB2 GADD45B GALNT14 GAS2L3 GAS6 GAS7 GASK1B GBE1 GBP1 GCA GCNT2 GGA1 GK GLDN GLT1D1 GLUL GMPPA GNA12 GNA15 GNAQ GNB4 GNG7 GNS GOLGB1 GPAT3 GPCPD1 GPD2 GPNMB GPR137B GPR160 GRB10 GRB2 GRK3 GRN GSN GTSE1 HAL HAVCR2 HBA2 HBB HCK HDAC9 HDX HES4 HEXB HIF1A HIPK2 HK2 HK3 HLA-DMB HLA-DPA1 HLA-DPB1 HLA-DQA1 HLA-DQB1 HLA-DRA HLA-DRB1 HLA-DRB5 HMOX1 HNMT HPS5 HRH2 HS3ST1 HSD17B12 HSD17B4 HSP90AA1 HSP90B1 HSPA4L HSPB1 HVCN1 IDH1 IDH3G IER5 IFIH1 IFIT1 IFIT2 IFIT3 IFNGR1 IFNGR2 IFRD1 IGF2R IL13RA1 IL18 IL1R2 IL1RAP IL3RA IL4R INF2 INO80D INSR IPMK IRAK3 IRF8 IRS2 ITGA9 ITGAM ITGAX ITGB5 ITPR2 ITSN1 JAK2 JCHAIN JDP2 KCNE1 KCNJ15 KCNK13 KCNK6 KCNMA1 KDM2A KDM6B KHDRBS2 KIAA0513 KIAA0930 KIAA1958 KIF13A KIF16B KIF1B KIFC3 KLF7 KLHL2 KMO KYNU L3MBTL4 LAIR1 LAMP1 LAP3 LAT2 LATS2 LDLRAD3 LGALS9 LGMN LHFPL2 LILRA2 LILRA6 LILRB1 LILRB2 LILRB3 LILRB4 LIMK1 LIMK2 LINGO1 LITAF LMO2 LONP1 LONRF1 LOXL3 LPAR1 LPAR6 LPCAT2 LRMDA LRP1 LRRC25 LRRFIP1 LRRFIP2 LRRK1 LRRK2 LST1 LTA4H LY86 LYL1 LYN LYST LYZ MACROD2 MACROH2A1 MAFB MAML3 MAN2C1 MANBA MAP3K11 MAP3K20 MAP3K8 MAPK14 MARCHF1 MARCO MAT2A MBOAT2 MBOAT7 MCM5 MCOLN1 MCTP1 MDM2 ME1 MED13L MEF2A MEF2C MEFV MELK MERTK METRNL MFSD1 MFSD12 MGAM MGAT1 MGLL MGST2 MIB1 MICU1 MIIP MIS18BP1 MITF MNDA MOB3B MPO MPP1 MRAS MRC1 MROH1 MS4A14 MS4A3 MS4A4A MS4A4E MS4A6A MSR1 MSRA MT-ATP6 MT-CO1 MT-CO2 MT-CO3 MT-CYB MT-ND1 MT-ND2 MT-ND3 MT-ND4 MT-ND4L MT-ND5 MT-ND6 MTCL2 MTHFR MTMR14 MTMR3 MTSS1 MX1 MXD1 MYO15B MYO1E MYO1F MYO7B MYO9B MYOF NADK NAGK NAIP NAMPT NAPA NAV1 NCEH1 NCF1 NCF2 NCF4 NCKAP5L NCOR2 NECTIN2 NEK6 NF1 NFAM1 NFIC NFKB2 NFKBIA NFKBID NHSL1 NIBAN2 NIBAN3 NINJ1 NLRC4 NMT1 NOD1 NOD2 NOTCH2 NPL NR1H3 NR4A1 NR4A2 NR6A1 NRP1 NRP2 NT5C2 NUMB OGFR OLFML2B OLR1 OS9 OSBPL11 OSBPL1A OSCAR P2RX1 P2RX4 P2RX7 P2RY14 P4HA1 PACSIN2 PADI4 PAK1 PAPSS1 PAPSS2 PARP14 PATL1 PBRM1 PCBP3 PCSK5 PDE4B PDGFC PDK4 PDLIM7 PDXK PEAK1 PECAM1 PER1 PFKFB3 PFKFB4 PFKL PGD PGS1 PHACTR1 PHC2 PID1 PIK3AP1 PIK3R6 PILRA PIM3 PIP5K1B PITPNA PKM PLA2G15 PLA2G4A PLA2G4C PLA2G7 PLAGL1 PLAU PLAUR PLB1 PLBD1 PLCG2 PLD1 PLEK PLEKHM2 PLIN2 PLPP3 PLSCR1 PLXDC2 PLXNB2 PLXNC1 PLXND1 PNKD PNPLA6 POGK POR POU2F2 PPARG PPARGC1B PPFIA1 PPFIBP2 PPM1F PPM1H PPM1L PPP1R15A PRAM1 PRKAG2 PRKAR2B PRKCD PRKCE PRR14L PSAP PSD3 PSEN1 PSTPIP2 PTAFR PTK2 PTPN12 PTPN6 PTPRE PTPRO PXK PYGL QKI QSOX1 RAB10 RAB1A RAB20 RAB31 RAB39A RAB7B RAC1 RALB RALGPS2 RAP1GAP2 RAP2B RAPH1 RARA RASAL2 RASGEF1B RASSF2 RASSF4 RBM47 RBMS2 RBPJ RCBTB2 RCN3 RCOR1 RELB RELT RENBP REPS2 RFX2 RGL1 RGS12 RHEX RHOA RHOQ RHOT1 RILPL2 RIN2 RIN3 RIPK2 RLF RNF13 RNF130 RNF135 RNF144B RNF149 RNF217 RNF24 RNH1 RPS6KA2 RRBP1 RREB1 RRP1 RTN1 RTN3 RTN4 RUBCNL RUFY3 RUFY4 RUSC2 RXRA S100A8 S100Z SAMD4A SAMD4B SANBR SART1 SASH1 SAT1 SBF2 SCARB1 SCARB2 SCIMP SCPEP1 SDC3 SDCBP SDCCAG8 SEC14L1 SEMA3C SEMA6B SERPINA1 SERPINB1 SERPINB6 SESTD1 SFXN5 SGK3 SH2B2 SH2B3 SH3BP2 SH3BP5 SH3PXD2A SH3PXD2B SH3TC1 SHTN1 SIGLEC1 SIGLEC10 SIPA1L2 SIPA1L3 SIRPA SIRPB2 SKAP2 SLC11A1 SLC11A2 SLC12A7 SLC15A2 SLC15A3 SLC15A4 SLC16A10 SLC16A3 SLC1A3 SLC22A15 SLC24A4 SLC25A13 SLC25A19 SLC25A29 SLC25A37 SLC26A3 SLC2A3 SLC2A5 SLC2A6 SLC2A9 SLC31A1 SLC36A1 SLC36A4 SLC38A6 SLC39A11 SLC41A2 SLC43A2 SLC44A1 SLC45A4 SLC46A1 SLC66A2 SLC6A6 SLC7A7 SLC7A8 SLC8A1 SLC9A7 SLCO2B1 SNX10 SNX24 SNX29 SNX30 SNX8 SON SORBS3 SORT1 SPAG9 SPECC1 SPEN SPG21 SPI1 SPIDR SPIRE1 SPRED1 SPTLC2 SQSTM1 SRGAP1 SRGAP2 SRGN SRRM2 ST14 ST3GAL6 ST6GALNAC3 STAB1 STAC STAC3 STARD13 STAT1 STAT2 STAT6 STK3 STON2 STX11 STX4 STX7 STXBP2 SUGP2 SULF2 SUMF1 SVIL SWAP70 SYK SYNGR2 TALDO1 TASL TBC1D12 TBC1D16 TBC1D2 TBC1D8 TBC1D9 TBXAS1 TCF25 TCF4 TCF7L2 TCIRG1 TEC TENT5A TESK2 TET2 TET3 TEX2 TFEC TFRC TGFBI THBS1 THEMIS2 THRB TIGAR TIMM23B TIMP2 TKT TLR1 TLR2 TLR5 TMEM106A TMEM150B TMEM170B TMEM176B TMEM51 TMTC1 TNFAIP2 TNFRSF14 TNFRSF1A TNFRSF1B TNFSF13B TNRC18 TNS3 TOM1 TP53I3 TPCN1 TPCN2 TPST1 TRAF3 TRIM25 TRIO TRPC4AP TRPM2 TTC7A TTC7B TTYH3 TUBB6 TUBGCP6 TYMP TYROBP UBC UBE2E2 UBR4 UBXN11 UGCG UGGT2 UNC93B1 UPP1 USP32 USP4 USP6NL UTP18 UVRAG VAC14 VASP VAV2 VAV3 VCAN VCL VDR VMP1 VNN1 VPS35 VSIG4 VSIR WARS1 WASHC2C WASHC4 WDFY3 WDFY4 WDR13 WSB1 XAF1 XRCC6 ZBTB46 ZDHHC19 ZDHHC7 ZEB2 ZFAND5 ZFAT ZFHX3 ZFP36 ZFYVE16 ZFYVE26 ZGRF1 ZMIZ1 ZMIZ2 ZNF106 ZNF331 ZNF366 ZNF385D ZNF438 ZNF516 ZNF710 ZNF804A ZSWIM6 ZYX
Column: media-19.xlsx-up_7-feature

Genes (171): ABHD17A ABI3 ADAM8 ADAMTS10 ADGRE5 ADGRG1 ADGRG5 AKAP17A AKNA AOAH ARK2C ARL4C ARRB1 ARSG ASCL2 AXIN1 BIN2 BNC2 C1orf21 C8orf33 CAPS CARD11 CCDC137 CCDC88C CCL3 CCL4 CD244 CD247 CD300A CD38 CEP78 CHST2 CHSY3 CST7 CTBP2 CTSW CX3CR1 CYBA DDX54 DENND2D DGKZ EFHD2 ERBB2 FCRL6 FES FGR FLNA GFOD1 GK5 GNLY GNPTAB GPS1 GSAP GSE1 GZMB GZMH HEG1 HIVEP3 HLA-F HSH2D IGF2R IL2RB IRF1 ITGAD ITGAL ITGAM ITGAX ITGB2 KIFC3 KLF2 KLRD1 KLRF1 LILRB1 LINGO2 LITAF LLGL2 LPCAT1 LYN MATK MBP MCTP2 MIDN MLC1 MMP23B MOB3A MT-ATP6 MT-CO2 MT-CO3 MTSS1 MYBL1 MYO1F MYO1G NBEAL2 NCAM1 NCR1 NFATC3 NKG7 NMUR1 NTNG2 OAS1 OPHN1 OSBPL5 PAXX PDGFD PDGFRB PLAC8 PLEK PLEKHG3 POFUT4 PPM1L PPP2R2B PRF1 PRR5 PRR5L PRSS23 PTGDR PTPN12 PXN PYHIN1 RAB37 RALGDS RAP1GAP2 RASA3 RASGRP2 RASSF1 RGS3 RHBDF2 RIN3 RNF166 RNF213 S1PR5 SAMD3 SAMD9 SBK1 SERPINB6 SETBP1 SF3B1 SH3BP2 SIGIRR SLC14A1 SLC1A7 SLC27A3 SLC38A10 SLCO4C1 SLFN12L SPON2 SSBP3 ST3GAL4 ST8SIA6 SUSD1 SYK SYNE1 SYNE2 TBX21 TFDP2 TGFBR3 TMC8 TOGARAM2 TSEN54 TSPAN2 TSPAN32 TTC38 TXK VAV3 VCL XAF1 ZAP70 ZBP1 ZBTB7A ZEB2 ZNF600
Column: media-19.xlsx-up_8-feature

Genes (21): ABCC1 CDCP1 CGN CTSC EIF2B1 ERGIC1 HLA-F IGHMBP2 LMO3 LTBR NABP1 POLD4 PSMB8 PSMB9 SGPP2 SLC6A14 ST3GAL5 TAP1 TMEM41B TMX3 TRIM22
Column: media-11.xlsx-AT1-YWHAQ

Genes (49): AIFM2 AQP3 CCDC22 CDCA4 CEACAM1 CLDN7 COL3A1 COL6A1 CYB5A DENND4C DMBT1 DOCK5 DUSP7 EIF4EBP1 EMP3 FASTKD4 FCHO2 FGFRL1 GALE HES4 IFI44L KLF5 KRT7 LPCAT1 LRRK2 METTL16 MISP MX1 PARD6B PAXBP1 PHLDA2 PML PRPF39 RAN RASEF REV1 RUVBL2 SCRN3 SFXN5 STMN1 TAPT1 TGFBR1 TMEM164 TMEM45B TNFRSF12A TNRC18 TRIO ULK2 WDR81
Column: media-11.xlsx-AT2-PFKP

Genes (12): AMOTL2 CCDC137 CTSH DVL1 EIF2S3 LGMN PLD6 PMAIP1 PSMA2 RNPEPL1 SMU1 ZNF654
Column: media-11.xlsx-Ciliated-EP300

Genes (14): ABLIM1 C1orf116 CAPN8 CDKL5 CEACAM5 HAPLN3 HILPDA IFI6 IFIT5 IFITM1 MMP28 MRPL12 PALMD TMEM178B
Column: media-11.xlsx-Secretory-AHCYL2

Genes (97): ABCA3 ABCC3 AHNAK ALPL AQP1 AQP3 AQP4 ATP1B1 B2M C1R C3 CALR CCND1 CD151 CD63 CD74 CD9 CEACAM6 CSMD1 CTSE CTSH CTSZ CYP4B1 DHCR24 DHFR EMP2 FASN GRN HLA-A HLA-B HLA-DRA HLA-E HSP90B1 ICAM1 IGFBP4 INO80D JUND KRT7 LAMP1 LDLR LGALS3BP LINGO1 LRRK2 MACROD2 MALL MET MIB1 MSLN MT-ATP6 MT-ATP8 MT-CO1 MT-CO2 MT-CO3 MT-CYB MT-ND1 MT-ND2 MT-ND3 MT-ND4 MT-ND4L MT-ND5 MT-ND6 NAPSA NPC2 PDE4D PDIA4 PGC PGGHG PRSS8 PSAP QSOX1 RASGEF1B RNASE1 RPL13 RPL13A RPL28 RPL35 RPS19 SCD SCGB3A1 SDC1 SDC4 SERPINA1 SFN SFTPA1 SFTPA2 SFTPC SFTPD SLC22A31 SLC26A3 SLC27A6 SLC34A2 SUSD2 SYNGR2 TACSTD2 TMBIM6 TTN VWA1
Column: media-22.csv--iNMF_1

Genes (96): ADAMTS6 ADGRL2 ADGRL4 AFAP1L1 AKAP12 AKT3 ANO2 ARHGAP18 ARHGAP6 ASAP1 BTNL9 CALCRL CD109 CLDN5 CLEC2B CNTNAP3B CSGALNACT1 CYYR1 DACH1 DYSF EFNB2 EGFL7 ELMO1 EMCN ENG EPB41L2 ERG ETS1 F8 FAR2 FBXL7 FCN3 FGD5 FLI1 FLT1 FYN GALNT18 GNA14 HECW2 HLA-E HPGD IL18R1 IL7R ITGA1 ITGA5 JAM2 JAM3 KALRN KCNMB4 KDR LDB2 MEIS1 NAV1 NOTCH4 NPR3 PALMD PCDH17 PDE10A PDE1C PDE3B PECAM1 PLCB1 PLCB4 PODXL PPP1R16B PREX1 PREX2 PRKCH PSMA1 PTPRB RAMP3 RAPGEF4 RHOJ RXFP1 SEMA6A SERPINE1 SH2D3C SH3RF3 SHANK3 SLCO2A1 SPARCL1 ST6GALNAC3 ST8SIA6 STXBP6 TBX3 TCF4 TEK TLL1 TMEM100 TMTC1 TOX2 UACA VEGFC VWF ZEB1 ZNF521
Column: media-22.csv--iNMF_2

Genes (96): ABCA13 ADAM28 ADARB2 ADCY2 ALDH1A1 ANKRD36C AR BACE2 BMPR1B BPIFB1 CAPN13 CBLB CFH CHL1 CHST9 CLCA2 CLDN1 CLMB COL4A6 COL7A1 CP CXCL1 CXCL8 CYP24A1 DDIT4 DGKH ECE1 EFNA5 EHF ELAPOR1 ELF3 EPB41L4A ERN2 ETS2 EYA1 EYA2 FAT2 FBXO32 FGF13 FHL2 FHOD3 GCLC GLIS3 GRAMD2B GRIP1 HES1 HS3ST1 IGFBP2 IL33 INPP4B ITGA2 ITGB8 KIAA1217 KRT15 KRT17 LGR4 LYPD6B MARK1 MCC MSI2 MUC16 NHS NTN1 PCDH7 PDE10A PLCB4 PLEKHA5 PLEKHS1 PRSS23 PSD3 PTPRZ1 RARB RASSF6 RIMS1 SDK1 SEMA3A SERPINB13 SERPINB3 SLC2A9 SLC4A4 SPOCK3 SRGAP3 SSBP2 TCF4 TIAM1 TMEM45A TMPRSS4 TNS4 TP63 TRPC6 TRPS1 TRPV4 UGCG VSNL1 WNK2 XPR1
Column: media-22.csv--iNMF_3

Genes (93): ABCA3 ABCC4 ACOXL ACSS2 AFF3 ARHGEF38 ARID5B ATP13A4 AUTS2 C1orf21 C8orf34 CACHD1 CADM1 CADPS2 CAMK1D CAPN8 CCDC141 CCSER1 CD44 CPM CSF3R CTSH CYB5A DLG2 DPP4 DRAM1 EFNA5 ELAPOR2 EPS8 ERBB4 ETV1 FAM184A FGGY FNIP2 FOXP2 FRMD4B FUT8 GAREM1 HHIP KCNJ15 LAMP3 LMO3 LRP2 LRRK2 MACROD2 MAML3 MAOA MAP3K13 MAPK10 MAST4 MCTP2 MET MGST1 MLLT3 MTRR NAALADL2 NR3C2 NTN4 PARM1 PDE4D PEBP4 PID1 PLCH1 PRKCA PRTG PTGFR PTPN13 PTPRG PTPRK RAPGEF5 ROS1 SCN1A SHC3 SLC22A3 SLC22A31 SLC2A13 SLC34A2 SLC39A8 SNX25 SNX30 SOX5 TANC2 TCF7L1 TFPI TMEM163 TMEM164 TNIK TOX TPST1 TTC28 TTN UST ZNF385B
Column: media-22.csv--iNMF_4

Genes (99): ABCG1 ALOX5 ANPEP AOAH ARHGAP15 ARHGAP18 CCDC88A CD163 CD247 CLEC7A CMKLR1 CTSB CYTIP DENND1A DOCK10 DOCK2 DOCK8 ELMO1 F13A1 FCGR2A FLI1 FRMD4A FYB1 FYN GAS7 GLUL GPR137B GPRIN3 GRAMD1B HCK IKZF1 INHBA INPP5D IQGAP2 IRAK3 ITGAX KCNE1 KCNMA1 KLHL6 KMO KYNU LAPTM5 LCP1 LCP2 LRP1 MARCHF1 MARCO MRC1 MS4A4A MS4A6A MSR1 MYO1F OLR1 PDE3B PDE4B PIK3AP1 PIK3R5 PIP4K2A PLEK PLXDC2 PLXNC1 PPARG PREX1 PRKCB PTPN22 PTPRC RASA3 RHOH SAMHD1 SAMSN1 SFMBT2 SH3PXD2B SIGLEC1 SKAP1 SLA SLC11A1 SLC16A10 SLC1A3 SLC8A1 SLCO2B1 SLFN12L SNX10 SRGN STAB1 STAC TBXAS1 TFEC TFRC TGFBI THEMIS TNFAIP2 TNFRSF1B TPRG1 TRPS1 VAV3 VCAN WDFY4 ZEB2 ZNF804A
Column: media-22.csv--iNMF_5

Genes (96): A2M ABCA6 ADAMTS12 ADAMTS2 ADARB1 ADGRB3 ADH1B ANGPT1 ARHGAP6 BICC1 BMP5 BNC2 C7 CACNA1C CACNB2 CALD1 CCBE1 CCDC102B CDH11 CDH13 CLMP COL1A1 COL1A2 COL3A1 COL5A1 COL5A2 COL6A1 COL6A2 COL6A3 CRISPLD2 DCN DDR2 DOK6 EBF1 ELN FAP FBLN1 FBN1 FGF14 FGF7 FN1 GALNT17 GAS7 GPC3 GUCY1A2 INPP4B ITGA8 ITGBL1 KIF26B LAMA2 LAMA4 LAMB1 LMCD1 LRP1 LSAMP LTBP2 LUM MEIS1 MEOX2 MOXD1 MYLK NAV3 NID1 NR2F1 NRCAM NUAK1 PDGFRB PDZRN3 PIEZO2 PKNOX2 PLEKHH2 PLXDC2 PRDM6 PRR16 PRRX1 RERG ROBO2 ROR2 RUNX1T1 RYR2 SCN7A SETBP1 SGCD SGIP1 SH3PXD2B SLIT2 SLIT3 SPON1 SVEP1 TBX2 TENM3 THBS2 TSHZ2 UACA UNC5C VGLL3
Column: media-22.csv--iNMF_6

Genes (100): ACTB ACTG1 APOO ATP5F1E B2M CALR CD74 CD81 CFL1 CST3 CSTB EEF1A1 EEF2 FAU FTH1 FTL GAPDH H3-3B HLA-A HLA-B IFITM2 IFITM3 KRT8 MT2A MYL12B NACA NPC2 OOEP PFN1 PPIA PSAP PTMA RPL10 RPL10A RPL11 RPL13 RPL13A RPL14 RPL15 RPL18 RPL19 RPL21 RPL23A RPL27 RPL27A RPL28 RPL29 RPL3 RPL30 RPL32 RPL34 RPL35 RPL35A RPL36 RPL37A RPL38 RPL4 RPL41 RPL6 RPL7 RPL7A RPL8 RPLP0 RPLP1 RPLP2 RPS11 RPS12 RPS13 RPS14 RPS15 RPS18 RPS19 RPS2 RPS23 RPS24 RPS25 RPS27 RPS27A RPS3 RPS4X RPS5 RPS6 RPS7 RPS8 RPS9 RPSA S100A10 S100A11 S100A14 S100A6 SERF2 SLC25A6 TAGLN2 TMBIM6 TMSB10 TMSB4X TPT1 TUBA1B TXNRD1 UBA52
Column: media-22.csv--iNMF_7

Paper: PMC7924267 (part 5 of 11)
